Paper: PMC6779174
Source: Rummagene, which extracts columns of genes from supplementary tables. Genes are given as human symbols even where the study used another organism, and not in the table's order.

Column: v1.xml-Table_4-Gene
Genes (10): ADCY4, AHR, ATP5F1D, AVIL, DOLPP1, PCDH7, PLS1, PRXL2C, RCSD1, SLC22A25
